Gene lists read by software from the paper's tables and supplementary files (Rummagene). Names were converted to human gene symbols, whatever the organism studied; row order is not kept.

Genes (53): AKT1, TLR4, IFNG, CALR, IL17RA, ENTPD1, MYD88, FOXP3, PTCH1, ADA, FAS, CXCR3, BAX, PTEN, IL1B, IL6, BRAF, IL1R1, HSP90AA1, CTNNB1, LY96, NT5E, SLAMF7, TIMP1, CASP8, NLRP3, ATM, EIF2AK3, IL10, TNF, EGFR, TP53, TREM1, IL17A, PRF1, AXL, IFNA1, CDKN2A, HRAS, SCN5A, IFNB1, BCL2, CASP1, IFNGR1, MYCN, DKK3, ATG5, P2RX7, PIK3CA, CENPA, IL5RA, PDIA3, HMGB1
Column: 41598_2024_54357_MOESM2_ESM.docx-0-Immunogenic_cell_death_related_genes

Paper: PMC10869701
